Paper: PMC10225196
Gene lists read by software from the paper's tables and supplementary files (Rummagene). Names were converted to human gene symbols, whatever the organism studied; row order is not kept.

Column: CAM4-12-10512-s003.doc-0-Unnamed_1
Caption: EXPRESSION AND ACTIVITY pathway in the REACTOME dataset, as specified in MSigDB 28 (Table **S3**)  Table S3  Click here for additional data file
Genes (22): BACH1, CSNK2B, FBXL17, KEAP1, PRKCD, PSMA3, PSMA6, PSMB1, PSMB2, PSMB5, PSMB8, PSMC2, PSMC5, PSMD10, PSMD13, PSMD3, PSMD6, PSMD9, PSME3, RBX1, SKP1, UBB

Column: CAM4-12-10512-s003.doc-0-Unnamed_2
Caption: EXPRESSION AND ACTIVITY pathway in the REACTOME dataset, as specified in MSigDB 28 (Table **S3**)  Table S3  Click here for additional data file
Genes (22): CSNK2A1, CUL1, HM13, MAFK, PSMA1, PSMA4, PSMA7, PSMB10, PSMB3, PSMB6, PSMB9, PSMC3, PSMC6, PSMD11, PSMD14, PSMD4, PSMD7, PSME1, PSME4, RPS27A, SKP2, UBC

Column: CAM4-12-10512-s003.doc-0-Unnamed_3
Caption: EXPRESSION AND ACTIVITY pathway in the REACTOME dataset, as specified in MSigDB 28 (Table **S3**)  Table S3  Click here for additional data file
Genes (21): CSNK2A2, CUL3, HMOX1, NFE2L2, PSMA2, PSMA5, PSMA8, PSMB11, PSMB4, PSMB7, PSMC1, PSMC4, PSMD1, PSMD12, PSMD2, PSMD5, PSMD8, PSME2, PSMF1, SEM1, UBA52
